Paper: PMC6155767
Source: Rummagene, which extracts columns of genes from supplementary tables. Genes are given as human symbols even where the study used another organism, and not in the table's order.

Column: molecules-22-00139.nxml--Unnamed_2
Caption: and its overexpression could abrogate the pulmonary fibrosis development in a murine model [144]. **Table 2**  Oligonucleotide therapeutic targets or biomarkers for asthma, COPD, and pulmonary fibrosisRef.[39,40]IL-5NPRASTAT6CD86SOCS3Pdcd4c-kitRIP-2[66][67]PAI-1CTGF
Genes (8): CCN2, CD86, IL5, NPR1, RIPK2, SERPINE1, SOCS3, STAT6
